Paper: PMC10876896
Gene lists read by software from the paper's tables and supplementary files (Rummagene). Names were converted to human gene symbols, whatever the organism studied; row order is not kept.

Column: Table1.docx-1-Gene_symbol
Genes (8): KCNQ1, MIB1, MYBPC3, MYH7, RYR2, SCN5A, TNNT2, TTN

Column: Table1.docx-2-Gene_symbol
Genes (28): ABCC9, ACTC1, ACTN2, ANKRD1, BAG3, DSG2, DSP, DTNA, GLA, JUP, LDB3, LMNA, MYH6, MYH7, MYO6, MYOZ2, MYPN, NEXN, PDLIM3, PKP2, PRDM16, RYR2, SELENON, TBX20, TGFB3, TNNI3, TRIM63, TTN
